Source: Rummagene, which extracts columns of genes from supplementary tables. Genes are given as human symbols even where the study used another organism, and not in the table's order.

Genes (7): PTEN, CCN2, SPRY1, KDR, LOX, HPRT1, SMAD7
Column: mv-v23-251.nxml--Gene
Caption: peak (data not shown). All primer sequences and the amplicon sizes are shown in **Table 1**  Primers used for quantitative real-time PCRCTGFHPRTHIF-1αLOXPRRPTENSMAD7SPRY1VEGF-AVEGFR2

Paper: PMC5398881
